Paper: PMC2359756
Gene lists read by software from the paper's tables and supplementary files (Rummagene). Names were converted to human gene symbols, whatever the organism studied; row order is not kept.

Column: 1755-8794-1-9.nxml--Assay
Caption: Aliquots of **1**  QPCR assays. QPCR assays (Assays on Demand) were from Applied Biosystems (Palo Alto, CA). Reverse primers from each assay were used for the synthesis of gene-specific cDNAs. They were provided separately by Applied Biosystems. Three assays (IGBP5_short, IGBP5_medium, IGBP5_long) were designed manuallyBCL2CEGP1ESR1PGRGRB7HER2CTSL2STMY3CCNB1MKI67MYBL2STK15SURVACTBGAPDHGUSBRPLP0TFRCUBBRPL7ARPS11RPS23BAG1CD68GSTM1IGBP5_shortIGBP5_mediumIGBP5_long
Genes (24): RPS23, MKI67, RPS11, GRB7, ESR1, RPL7A, AURKA, CTSV, MYBL2, GUSB, MMP11, SCUBE2, TFRC, GAPDH, UBB, GSTM1, ACTB, ERBB2, CCNB1, BCL2, RPLP0, PGR, CD68, BAG1
